Paper: PMC10328386
Source: Rummagene, which extracts columns of genes from supplementary tables. Genes are given as human symbols even where the study used another organism, and not in the table's order.

Column: DataSheet_1.pdf-0-ABL1
Caption: KDM6A, KMT2D, AT-rich interactive domain-containing protein 1A (ARID1A), and mismatch repair gene MLH1 ( **Supplementary Tables S1, S2**)  Click here for additional data file
Genes (39): AJUBA AMER1 ARAF ATM AXL BABAM2 BCL2 BICC1 CASP8 CCNE1 CDC73 CDKN2A CHEK2 CRLF2 CXCR4 DICER1 DROSHA E2F3 ELF3 EPHB6 ERCC5 EZH1 FANCD2 FBXW7 FH FIP1L1 FOXL2 GATA2 GNPTAB H3-5 H3C13 H3C3 ICOSLG IKBKE INPP4B IRS1 KDM5A KLHL8 LMO1

Column: DataSheet_1.pdf-0-ACO1
Caption: KDM6A, KMT2D, AT-rich interactive domain-containing protein 1A (ARID1A), and mismatch repair gene MLH1 ( **Supplementary Tables S1, S2**)  Click here for additional data file
Genes (39): AKT1 AMFR ARHGAP35 ATP5F1B AZGP1 BCL2L1 BIRC3 BRIP1 CBFB CD79B CDC27 CDKN1C CHEK1 CRKL CUX1 DIAPH1 DOT1L EIF4A2 EIF4E EPHB1 ERCC4 EXT2 FANCC FAT4 FGFR4 FOXA1 FOXA2 GATA1 GNB1 H3-3B H3C2 H4C5 HSD3B1 IGF2 INPP4A IRF6 KLF4 KMT2B LIFR

Column: DataSheet_1.pdf-0-ACVR1
Caption: KDM6A, KMT2D, AT-rich interactive domain-containing protein 1A (ARID1A), and mismatch repair gene MLH1 ( **Supplementary Tables S1, S2**)  Click here for additional data file
Genes (38): AKT2 ANK3 ARID1A ATR B2M BCL2L11 BLM BTK CBL CD79A CDKN1A CDKN1B CHD8 CUL4B DDX5 DNMT3B EIF2S2 EPHA5 EPHA7 ERCC3 EXT1 FANCB FAT1 FGFR3 FLT4 FYN GAPDH GNAS H3-3A H3C1 H3C12 HRAS IGF1 INHBA IRF4 JUN KIT LCTL

Column: DataSheet_1.pdf-0-ACVR1B
Caption: KDM6A, KMT2D, AT-rich interactive domain-containing protein 1A (ARID1A), and mismatch repair gene MLH1 ( **Supplementary Tables S1, S2**)  Click here for additional data file
Genes (39): AKT3 ANKRD11 ARID1B ATRX B4GALT3 BCL6 BMPR1A C3orf70 CCDC120 CD74 CDK8 CEP76 CHD4 CREBBP CUL3 DDX3X DNMT3A EIF1AX EPHA3 ERCC1 ERCC2 EWSR1 FANCA FANCM FGFR2 FLT3 FUBP1 GNA13 GNAQ GUSB H2BC5 H3C11 HOXB13 IFNGR2 ING1 IRF1 JAK3 KIF5B LATS2

Column: DataSheet_1.pdf-0-ACVR2A
Caption: KDM6A, KMT2D, AT-rich interactive domain-containing protein 1A (ARID1A), and mismatch repair gene MLH1 ( **Supplementary Tables S1, S2**)  Click here for additional data file
Genes (39): ALK APC ARID2 AURKA BAP1 BCLAF1 BRAF CACNA1D CCDC6 CD70 CDK6 CENPA COL5A1 COL5A3 CTNNB1 DDR2 DNMT1 EGR3 EPHA2 ERBB4 ETV1 ETV6 FANCL FGFR1 FLT1 FRMD7 GNA11 GRIN2A GSK3B H1-4 H3C10 HNF1A IFNGR1 IL7R INTS12 JAK2 KEL LATS1 TENT5C

Column: DataSheet_1.pdf-0-ACVR2B
Caption: KDM6A, KMT2D, AT-rich interactive domain-containing protein 1A (ARID1A), and mismatch repair gene MLH1 ( **Supplementary Tables S1, S2**)  Click here for additional data file
Genes (39): ABRAXAS1 ALKBH6 APLNR ARID5B AURKB BARD1 BCOR BRCA1 CALR CCND1 CD276 CDK4 CEBPA CIMIP2A CNKSR1 CTCF CTLA4 DCUN1D1 DNER EGFR EPCAM ERBB3 ESR1 FANCI FGFBP1 FLI1 FOXQ1 GLI1 GREM1 H1-2 H3C8 HGF HLA-C IDH2 IL6ST INSRR ITPKB KEAP1 KRAS

Column: DataSheet_1.pdf-0-ADNP
Caption: KDM6A, KMT2D, AT-rich interactive domain-containing protein 1A (ARID1A), and mismatch repair gene MLH1 ( **Supplementary Tables S1, S2**)  Click here for additional data file
Genes (39): ALOX12B APOL2 ASXL1 AXIN1 BBC3 BCORL1 BRCA2 CAP2 CCND2 CD274 CDK12 CDKN2C CNBD1 CSF3R CYP17A1 DAXX DNAJB1 EGFL7 EP300 ERBB2 ERRFI1 EZR FANCF FANCG FGF4 FLG FOXP1 GEN1 GPS2 H3C6 H3C7 HDAC2 HLA-B IDH1 IL10 INSR ITGB7 KDM6A KMT2D

Column: DataSheet_1.pdf-0-AFF3
Caption: KDM6A, KMT2D, AT-rich interactive domain-containing protein 1A (ARID1A), and mismatch repair gene MLH1 ( **Supplementary Tables S1, S2**)  Click here for additional data file
Genes (39): ALPK2 AR ASXL2 AXIN2 BCL10 BHMT2 BRD4 CARD11 CCND3 CD1D CDH1 CDKN2B CIC CSF1R CYLD DIS3 DNAH12 EED EML4 EPPK1 ERG EZH2 FANCE FGF19 FGF3 FLCN FOXO1 GATA3 GOT1 H3-4 H3C4 HDAC1 HLA-A ID3 IKZF1 INPPL1 IRS2 KDM5C KMT2A

Column: DataSheet_1.pdf-1-LRRK2
Caption: KDM6A, KMT2D, AT-rich interactive domain-containing protein 1A (ARID1A), and mismatch repair gene MLH1 ( **Supplementary Tables S1, S2**)  Click here for additional data file
Genes (39): MAPK1 MDM4 MICAL2 MSH2 MYB NAV3 NF2 NOTCH3 NTRK3 OR4A16 PAK5 PDAP1 PDGFRB PIK3R2 PLK2 PPP6C PTPRK RAB40A RAD21 RAF1 RBM10 RPL5 RPS6KA4 SDHD SIN3A SLC44A3 SMAD3 SNX25 SOX2 STK40 SYK TET1 TOP1 TRAF2 TRRAP U2AF1 VHL XRCC4 YES1

Column: DataSheet_1.pdf-1-MALT1
Caption: KDM6A, KMT2D, AT-rich interactive domain-containing protein 1A (ARID1A), and mismatch repair gene MLH1 ( **Supplementary Tables S1, S2**)  Click here for additional data file
Genes (39): MAPK3 MECOM MITF MSH6 MYC NBN NFE2L2 NOTCH4 PAK1 PARP1 PCNA PHF6 PIK3CA PNRC1 POU2AF1 PTEN RAD17 RAD51C RAD9A RFC1 RICTOR RSBN1L SACS SGK1 SMAD2 SMARCD1 SND1 SRC STAT5A TBC1D12 TCF3 TMPRSS2 TRIM23 TSHZ2 TYK2 WT1 XPC ZNF471 ZNF750

Column: DataSheet_1.pdf-1-MAP2K1
Caption: KDM6A, KMT2D, AT-rich interactive domain-containing protein 1A (ARID1A), and mismatch repair gene MLH1 ( **Supplementary Tables S1, S2**)  Click here for additional data file
Genes (38): MAPK8IP1 MED12 MLH1 MST1 MYCL NBPF1 NFE2L3 NPM1 OMA1 PCBP1 PDGFRA PGR PIK3R1 PLCG2 PPP2R2A PRKACA RAB35 RAD54L RB1 RET RPL22 RPS2 SDHC SERPINB13 SLC26A3 SMO SOX17 SPOP SUZ12 TERT TGFBR1 TPX2 TXNDC8 VEZF1 WHR1 WRN XRCC3 YAP1

Column: DataSheet_1.pdf-1-MAP2K2
Caption: KDM6A, KMT2D, AT-rich interactive domain-containing protein 1A (ARID1A), and mismatch repair gene MLH1 ( **Supplementary Tables S1, S2**)  Click here for additional data file
Genes (38): ELOC MAX MED23 MLH3 MST1R MYCN NCOA3 NFKBIA NRAS PDSS2 PIK3C3 PIK3CG PMS2 POLQ PRKN PTCH1 PTPRD RAD51B REL RHOA ROS1 RRM1 RYBP SF3B1 SHQ1 SMARCB1 SPEN STAT3 STK11 TAP1 TMEM127 TNFRSF14 TSHR WASF3 XPA XRCC2 ZNF180 ZNF620

Column: DataSheet_1.pdf-1-MAP2K4
Caption: KDM6A, KMT2D, AT-rich interactive domain-containing protein 1A (ARID1A), and mismatch repair gene MLH1 ( **Supplementary Tables S1, S2**)  Click here for additional data file
Genes (38): MBD1 MEF2B MORC4 MTOR MYD88 NCOR1 NKX2-1 NSD1 ODAM OTUD7A PDCD2L PIK3CD PIM1 PMS1 PPP2R1A PREX2 QKI RAD1 RASA1 RNF43 RPS15 RPTOR SDHB SEPTIN12 SLC1A3 SLX4 SOS1 STAT6 SUFU TAF1 TDRD10 TFE3 TP63 TRAF7 VEGFA XRCC1 XRCC6 ZFHX3

Column: DataSheet_1.pdf-1-MAP3K1
Caption: KDM6A, KMT2D, AT-rich interactive domain-containing protein 1A (ARID1A), and mismatch repair gene MLH1 ( **Supplementary Tables S1, S2**)  Click here for additional data file
Genes (38): MCL1 MEN1 MPL MUC17 MYOCD NCOR2 NKX3-1 NTN4 PBRM1 PIK3C2G PMAIP1 POLE PPM1D PRX PTPRB RAD51 RAD52 RHEB RPS6KB2 RXRA SDHAF2 SETDB1 SH2D1A SMARCA4 SMC3 STAG2 TACC3 TBX3 TCP11L2 TENT4B TLR4 TNFAIP3 TSC2 TTLL9 XIRP2 ZBTB16 ZNF521 ZRSR2

Column: DataSheet_1.pdf-1-MAP3K13
Caption: KDM6A, KMT2D, AT-rich interactive domain-containing protein 1A (ARID1A), and mismatch repair gene MLH1 ( **Supplementary Tables S1, S2**)  Click here for additional data file
Genes (38): MDC1 MET MPO MUTYH MYOD1 NEGR1 NOTCH1 NTRK1 NUP93 OR52N1 PDCD1 PDPK1 PIK3R3 POU2F2 PRDM1 PRKDC PTPRT RAC1 RARA RECQL4 RPP30 SDHA SELP SETD2 SIX1 SLC4A5 SOCS1 SOX9 STX2 TCF7L2 TET2 TIMM17A TP53BP1 TRAF3 USP9X VTCN1 XRCC5 ZRANB3

Column: DataSheet_1.pdf-1-MAP4K3
Caption: KDM6A, KMT2D, AT-rich interactive domain-containing protein 1A (ARID1A), and mismatch repair gene MLH1 ( **Supplementary Tables S1, S2**)  Click here for additional data file
Genes (38): COP1 MDM2 MGA MRE11 MXRA5 NAB2 NF1 NOTCH2 NTRK2 NUP210L PALB2 PAX5 PHOX2B PIK3CB POLD1 PRKAR1A PTPN11 PTPRS RAD50 RAD51D RIT1 RUNX1 SETBP1 SH2B3 SIRT4 SMAD4 SMC1A SRSF2 STAT5B TBL1XR1 TGFBR2 TNF TP53 TSC1 TSHZ3 XIAP XPO1 ZNF483

Column: DataSheet_1.pdf-2-KMT2D
Caption: KDM6A, KMT2D, AT-rich interactive domain-containing protein 1A (ARID1A), and mismatch repair gene MLH1 ( **Supplementary Tables S1, S2**)  Click here for additional data file
Genes (34): APOBR ARHGAP23 ARID1A BICDL2 C8orf88 CEP95 CFAP52 CIPC DNAH8 EPB41L1 ERBB2 FAM120B FAM120C FAM8A1 FBN2 GGNBP2 HECTD4 IL17RA MAP7D2 MLH1 MUC2 NHSL3 NKD1 OTUD5 RIPOR3 SACK1C SENP3 SLC12A5 SLC67A1 SLC9A8 TMC5 TTN VPS53 ZNF644

Column: DataSheet_1.pdf-3-TMOD4
Caption: KDM6A, KMT2D, AT-rich interactive domain-containing protein 1A (ARID1A), and mismatch repair gene MLH1 ( **Supplementary Tables S1, S2**)  Click here for additional data file
Genes (43): AK9 ARFRP1 ASAP3 BBS9 BRWD1 CCNG2 CD40 CEP97 CLIP1 CLMN COPS2 CTH DDX19A DHX8 FAP FIZ1 GFI1B GSTM3 HYCC2 KLRG1 MELK MFAP1 MUC2 NOMO3 OXTR P2RX4 P4HB PHLDB3 PPARG PTCH2 PTPN9 RFX1 RNASEL SHC3 SLC13A1 SOX12 TBC1D16 TNFRSF1A TNRC6B VPS11 VPS13C ZNF497 ZPBP

Column: DataSheet_1.pdf-4-MAGEA4
Caption: KDM6A, KMT2D, AT-rich interactive domain-containing protein 1A (ARID1A), and mismatch repair gene MLH1 ( **Supplementary Tables S1, S2**)  Click here for additional data file
Genes (10): DNAH5 GLS IRX3 LAMA2 MCMBP NUMB PIK3C2B TM2D3 XAB2 ZFYVE16
